Gene lists read by software from the paper's tables and supplementary files (Rummagene). Names were converted to human gene symbols, whatever the organism studied; row order is not kept.

Genes (13): PSMD1, RPS13, RPS15, RPS16, RPS17, RPS18, RPS19, RPS20, RPS21, RPS23, RPS24, RPS25, RPS5
Column: mmc1.docx-2-Sample; mmc1.docx-3-Sample; mmc1.docx-4-Sample; mmc1.docx-5-Sample; mmc1.docx-6-Sample; and 1 more

Paper: PMC11492598
